Gene lists read by software from the paper's tables and supplementary files (Rummagene). Names were converted to human gene symbols, whatever the organism studied; row order is not kept.

Genes (5): CREBBP, KAT2A, KAT5, EP300, KAT2B
Column: main.nxml--HAT
Caption: as candidate sites for acetylation targeted by KATs in the mouse Znf179 protein sequence (**Table 1**)  The acetylation of lysine residues of mouse Znf179 was predicted by the GPS-PAIL 2.0 software (http://pail.biocuckoo.org/online.php). Position: The position of the site which is predicted to be acetylated. HAT: The histone acetyltransferase which is predicted to acetylate Znf179. Score: The value calculated by group-based prediction and scoring (GPS) algorithm to evaluate the potential of acetylationEP300KAT5KAT2AKAT2BCREBBP

Paper: PMC6095945
